Paper: PMC9632613
Gene lists read by software from the paper's tables and supplementary files (Rummagene). Names were converted to human gene symbols, whatever the organism studied; row order is not kept.

Column: DataSheet1.docx-1-Gene
Caption: Click here for additional data file
Genes (14): APEX1, FEN1, LIG1, LIG3, MBD4, MPG, MUTYH, OGG1, PNKP, POLB, SMUG1, TDG, UNG, XRCC1
